Paper: PMC9578877
Gene lists read by software from the paper's tables and supplementary files (Rummagene). Names were converted to human gene symbols, whatever the organism studied; row order is not kept.

Column: DM2022-8456968.nxml--Symbol
Caption: and then arranged the nodes in descending order of degree, filtering the top 20 (**Table 3**)  The topological characteristic of top 20 age-related PI gene in PPI networksLYNCDKN2AMAPTPRKCBBTKPDGFRBGHRIL2RBCD27C1QACD14PTGS2DNAJB9RORAMMP3IRF4CD2IL1BPIM2UCP2
Genes (20): C1QA GHR LYN CDKN2A PDGFRB RORA CD14 CD27 MAPT CD2 UCP2 DNAJB9 BTK PRKCB IRF4 PIM2 IL1B MMP3 PTGS2 IL2RB
